Paper: PMC10808213
Source: Rummagene, which extracts columns of genes from supplementary tables. Genes are given as human symbols even where the study used another organism, and not in the table's order.

Column: 41598_2024_52373_MOESM2_ESM.xlsx-Table_S9-Unnamed_13; 41598_2024_52373_MOESM2_ESM.xlsx-Table_S10-Unnamed_13
Genes (24): LPA, GSDMA, H2BC13, IGSF21, ASIC2, TSPO, KIF20B, NEDD9, PSMD3, MED24, FHIT, CA12, LRRC4C, C5orf46, ZNF385D, SYPL1, HKDC1, ACO1, CSF3, HBS1L, IGF1R, BANK1, DSC3, NALCN
